Paper: PMC11763893
Source: Rummagene, which extracts columns of genes from supplementary tables. Genes are given as human symbols even where the study used another organism, and not in the table's order.

Column: main.nxml-Table_4-Target
Genes (20): CDC37, CDK4, CEBPA, CSF1, IL6, IRF1, IRF5, KDM6B, KLF6, LTA, MAPK6, MSI2, NLRP3, PTEN, PTPRD, RASD2, SOCS1, STAT3, STAT6, TERF2IP

Column: mmc2.xlsx-S4-BRCA; mmc2.xlsx-S22-Genes
Genes (100): ACVR1B, AKT1, APOE, BCL2, BECN1, CAV1, CCND1, CCR7, CD44, CDC42, CDH1, CDK4, CSNK2A1, CTNNB1, CXCR4, DDR1, DVL1, E2F1, EDN1, EGFR, ERBB2, ERBB3, ERN1, ETS1, EZH2, FGA, FGB, FGFR4, FGG, FN1, FOS, FOXO1, FZD4, GLI1, GSK3B, HDAC4, HIF1A, HMGB2, HRAS, IFNG, IGF1R, IGF2BP1, IGFBP3, IKBKB, ING5, ITGA3, ITGA6, JAG1, JUN, KDM6B, LDLR, LIF, MAPK3, MCL1, MECP2, MET, MMP9, MTOR, NFKB1, NOTCH1, NTRK2, NTRK3, PDCD4, PDGFRB, PHF10, PIK3CA, PIK3CD, PIK3R1, PIK3R3, PLCB1, PRKCD, PTEN, RDX, RHOA, ROCK2, SFRP1, SIRT1, SKI, SMAD2, SMAD3, SMAD4, SMARCA2, SMARCA4, SMO, SNAI1, SOX9, SRF, STAT3, SYK, TFAP2A, TGFB1, TGFB2, TGFBR1, TRAF6, VEGFA, WNK1, WNT1, WNT2, WT1, XBP1

Column: mmc2.xlsx-S4-COAD; mmc2.xlsx-S23-Genes
Genes (100): ALCAM, BAG5, BAX, BBC3, BCL2, BCL2L1, BCL6, BMP2, BRCA1, CASP8, CD151, CD274, CDH11, CDK2, CDKN1A, CDKN1B, CDX1, CEMIP, CREB1, CREBBP, CSF1, DACT1, DACT3, DICER1, DLL4, DUSP1, DVL2, EGFR, ELAVL1, EZH2, FGF5, FGFR1, FIS1, FOXM1, FYN, GDI1, GIT1, GPC4, GREM2, HDAC1, HDAC4, HGS, HMGA1, HMGB1, ID4, IKBKE, IL23R, IL6, IRF4, IRS1, KDR, KMT5A, MAPK3, MECP2, MEF2C, MGMT, MMP13, MTA1, MTDH, NGFR, NOTCH1, NOTCH3, NRG1, PARD6A, PIN1, PLD1, PLK1, PPIF, PRDM1, PTEN, RGMA, RHOA, S100B, SCRIB, SERPINB9, SFRP1, SKI, SLC8A3, SND1, SOX2, SP2, SRF, STAT3, STAT6, STOML2, TBL1X, TERT, TP53, TP53INP2, UBE2I, VEGFA, WNK4, WNT2B, WNT9B, XBP1, XRCC3, XRCC5, YWHAZ, ZNF24, ZWINT

Column: mmc2.xlsx-S4-ESCA; mmc2.xlsx-S24-Genes
Genes (100): AKT1, APOE, BCL2, BECN1, BMP7, BMPR2, CAV1, CCR7, CDK6, CDKN1A, CDKN1B, CTNNB1, CXCL8, DAB2, DAB2IP, DVL1, E2F1, EDN1, EGFR, EP300, EPHA4, ERBB2, ERBB3, FBXW7, FGA, FGB, FGFR4, FGG, FOXO1, FOXO3, GSK3B, HDAC2, HDAC4, HIF1A, HMGA2, HRAS, IFNG, IGF1R, IGF2, IKBKB, ITGB1, JAG1, JUN, KLF4, MAPK1, MAPK3, MAPK8, MTOR, MYC, NF1, NFKB1, NOTCH1, NR1H4, NTRK3, PAK2, PIK3CA, PIK3CD, PIK3R1, PLCB1, PLK1, PRKCA, PRKCD, PTEN, PTPN1, PTPN2, PTPRJ, RAC1, RHOA, ROCK2, SFRP1, SIRT1, SKI, SMAD2, SMAD3, SMAD4, SMAD7, SMARCA2, SMARCA4, SNAI1, SNAI2, SOX4, SOX9, STAT1, STAT3, STK11, SYK, TFAP2A, TGFB1, TGFB2, TGFBR1, TGFBR2, TP53, TSC1, TWIST1, VEGFA, WNT1, WNT7A, WT1, XBP1, YAP1

Column: mmc2.xlsx-S4-KIRC; mmc2.xlsx-S25-Genes
Genes (100): AKT1, AKT2, APC, ATF4, BCL2, BMPR2, BRCA1, CAV1, CCL2, CDC42, CDKN1A, CDKN1B, CTNNB1, DAB2IP, DLL1, EGFR, ERBB2, ERBB4, FERMT2, FOXC1, FOXO1, FYN, GATA3, GSK3B, HDAC1, HDAC2, HIF1A, HIPK2, HMGB1, HRAS, IFNG, IGF1, IGF1R, IL1A, IL4, IL6, ITGB1, JAG1, KIT, KLF4, MAP3K7, MAPK14, MAPK8, MEN1, MMP9, MTOR, MYC, NF1, NFKB1, NLRP3, NOS3, NOTCH1, NR1H4, NRG1, NTRK2, NTRK3, PDCD10, PDGFB, PDGFRB, PDPK1, PIK3R1, PINK1, PPARG, PRKCD, PTEN, PTK2, PTPRJ, RAC1, RARA, RELA, REST, RHOA, ROCK1, ROCK2, SFRP1, SIRT1, SKI, SMAD2, SMAD3, SMAD4, SMAD7, SMARCA4, SNAI2, SOX4, SOX9, SPHK1, SPRY2, STAT3, SYK, TGFB1, TGFB2, TGFBR1, TGFBR2, TP53, TRAF6, TWIST1, VEGFA, WNT4, XBP1, YAP1

Column: mmc2.xlsx-S4-LIHC; mmc2.xlsx-S26-Genes
Genes (100): ACVR1B, AKT1, APC, APOE, ATF6, BCL2, BCL6, BECN1, BMF, BMP8A, BRMS1, BTK, CAV1, CCND1, CCND2, CCR7, CD44, CDH1, CDK1, CDKN1A, CDKN1C, CLTC, CSF1, CXCR4, DAB2IP, DDR1, E2F1, EDN1, EFEMP2, EGFR, EP300, ERBB2, ERBB3, ERN1, ETS1, EZH2, FGF2, FGFR1, FOXJ2, FOXO3, FZD4, GREM1, GSK3B, HIF1A, HMGA1, HMGA2, HRAS, HSPA5, IGF1R, IKBKB, IL18, IRAK2, IRS1, ITGA3, JAG1, KRAS, LDLR, LIF, MAFB, MAP3K11, MAPK1, MCM2, MECP2, MFN2, NFIB, NFKB1, PIK3CD, PLCE1, PMAIP1, PTGS2, PTPRJ, RAC1, RXRA, SFRP1, SIRT1, SLC27A1, SMAD3, SMAD4, SMARCA2, SNAI1, SORL1, STAT6, TERT, TGFB1, TGFB2, TGFBR1, THBS1, TP53, TRAF4, UBE2I, VEGFA, WNK1, WNT1, WNT11, WNT2, YTHDF1, YWHAZ, ZAP70, ZEB2, ZFP36

Column: mmc2.xlsx-S4-LUAD; mmc2.xlsx-S27-Genes
Genes (100): ANG, ARHGAP5, ARID3A, ARID4B, BCL11A, BCL2L11, BCL2L14, BMPR2, CCL8, CCND1, CDH1, CDK6, CDKN1A, CPEB2, CXCL8, DAB2, DNMT1, DUSP10, E2F1, ECM1, EEF1A2, EGFR, ESR2, FBXW7, FGFR4, FOXA1, FOXO3, GLI3, GRB2, GSK3B, HDAC2, HIPK1, HIPK3, IBSP, IGF1R, IGF2BP1, IKZF1, IRAK4, ITGA5, ITGB8, KAT2B, KLF2, KLF4, KSR1, LATS2, MAF, MAP2K4, MAPK1, MAPK8, MAPK9, MMP3, MNT, MSC, MTOR, MYC, MYCBP2, MYLIP, NKD1, NPNT, NR1H4, OSBPL8, OTX1, PCGF5, PDCD4, PGR, PHLPP1, PRKCD, PTEN, PURA, RFFL, RHOC, RPS6KA4, RUNX1, SFRP1, SIRT1, SLC2A4, SMAD2, SMAD3, SMAD7, SOCS5, SORT1, STAT3, STK11, SUFU, SULF1, SYK, TGFB1, TGFB2, TGFBR1, TGFBR2, TLE3, TOB2, TP53INP1, TP63, VEGFA, VIM, WNT10A, WWOX, ZBTB4, ZNRF3

Column: mmc2.xlsx-S4-PAAD; mmc2.xlsx-S28-Genes
Genes (100): AKT1, APOE, ATM, BCL2, BMP2, BMP7, BMPR1A, BMPR2, BRCA1, CAV1, CCL2, CCL5, CCR7, CD36, CD40, CDC42, CDKN1A, CTNNB1, DAB2IP, DLL1, EDN1, EGFR, EP300, EPHA4, ERBB2, EZR, FGF10, FGF2, FGFR1, FOXO1, GATA3, GREM1, GSK3B, HDAC1, HIF1A, HMGB1, HRAS, IFNG, IGF1, IL1B, IL4, IL6, ITGB1, KIT, KLF4, LRRK2, MAPK14, MAPK3, MAPK8, MEF2C, MEN1, MMP9, MTOR, MYC, NF1, NKX3-1, NOTCH1, PDGFB, PDGFRB, PIK3R1, PIN1, PINK1, PPARA, PPARG, PRKCD, PTEN, PTPRJ, RAC1, RELA, REST, RHOA, ROCK1, ROCK2, SFRP1, SIRT1, SMAD3, SMAD4, SMAD7, SMARCA4, SNAI2, SOX4, SOX9, SPHK1, SRC, STAT3, SYK, TGFB1, TGFB2, TGFBR1, TGFBR2, THBS1, TIRAP, TLR2, TLR4, TP53, TRAF6, TWIST1, VEGFA, WT1, XBP1
